Paper: PMC8716752
Source: Rummagene, which extracts columns of genes from supplementary tables. Genes are given as human symbols even where the study used another organism, and not in the table's order.

Column: fgene-12-736158.nxml--Genomic_signatures
Caption: Finally, we combined (n = 20) the PD-1- and PD-L1-related signatures (Figure 3C and **Table 1**)  PD-L1/PD-1 genomic signaturesITGALARHGAP9FERMT3FLT3ZNF560CD163SEZ6LSORL1TOX3HEPHL1LPALRRC31ERN2MYO18BMUC3AZNF99ADAM2F11IRS4SI
Genes (20): SEZ6L, ZNF99, F11, ITGAL, ARHGAP9, FERMT3, LPA, LRRC31, SORL1, CD163, HEPHL1, FLT3, TOX3, MUC3A, MYO18B, ERN2, ZNF560, IRS4, ADAM2, SI
